Paper: PMC7358342
Source: Rummagene, which extracts columns of genes from supplementary tables. Genes are given as human symbols even where the study used another organism, and not in the table's order.

Column: fimmu-11-01429.nxml--Gene
Caption: Finally, **Table 5**  Differentially regulated genes in CD14high cellsNFIL3MAFBFCGR1A(CD64)CD68CD163SIGLEC1(CD169)CCR1MMP9TFECSLC11A1ZFP36L1CHIT1
Genes (12): MAFB, FCGR1A, CD68, MMP9, NFIL3, CD163, CHIT1, SLC11A1, ZFP36L1, CCR1, SIGLEC1, TFEC
